Paper: PMC8795284 (part 4 of 4)
Gene lists read by software from the paper's tables and supplementary files (Rummagene). Names were converted to human gene symbols, whatever the organism studied; row order is not kept.

Column: 41392_2022_882_MOESM7_ESM.xlsx-ttest-Gene_names
Caption: Table S5 and Supplementary Fig. S2d and 1219 ones in the liver (Supplementary Table **S6**)  Table S6
Genes (964): MRM2 RCN1 LMAN1 PTGR3 PODN TOR1AIP1 S100A9 MAGT1 RAB43 MTM1 ASIC3 MCCC2 SLC27A5 CD44 FARP2 GAS2 ESAM ADAR ACAD8 CAVIN1 BRK1 FKBP11 CARD19 ERCC2 SAFB2 LIMCH1 CNN3 NIPSNAP1 DRG2 ZC3H11A FMO4 CDV3 RMC1 HSD11B1 PSIP1 NFASC EIF3J PDK4 DNAJB2 MX1 SEC11A CD151 MTTP TMEM245 MTREX LDAH NCKAP1 HEXIM2 FNDC3B ACTR2 NIPSNAP3B PATJ TNS2 ARFGAP3 CCT4 FMO5 SAE1 ACSL1 OTC STXBP2 TYSND1 CYP2E1 CARS2 MRPL2 SEC23B AKAP9 AZGP1 SNX8 SAR1A TP53BP1 MAP2 EIF3L DDX6 DEK MYD88 HAO2 RPS11 RBKS STAM LETMD1 GCKR PRELP PARL MDH2 NNT YLPM1 AIFM1 ACADSB RAB1A HSPA12B DPP9 MYH10 HAO1 OCRL AHCYL1 H2BC26 DIS3L2 TMED2 SPRYD7 ADPGK BCLAF1 CETN2 DECR1 COX6B1 ATG3 ELMO1 ANP32E LTF CUL3 SLC27A2 VWA8 FIP1L1 PEX16 RAB11FIP5 UBQLN1 LPL RBM42 DCTN2 SAP30BP PRKDC EIF1 ITPA ANP32B PHRF1 NDUFB4 ANXA1 MLEC GABARAPL2 GLUD1 WARS1 BST1 DCP1A SNTB2 PALM2AKAP2 UPF1 HERC1 MLX HSD17B10 EMC1 RAE1 RBM45 EPB41 NAE1 AGL COL6A2 ACIN1 PHLDB1 PGAM5 RIDA CRIP2 TCAF2 RXRA LUM DAZAP1 FMO3 KMO NGRN POLR2B SAR1B PPP6C ATP5F1A MOGS DDOST LMO7 TAF4 PPP1R12C RPS7 PCCB NOTCH2 RAP1A SCAF11 PYCR3 UQCRC1 DFFA SCRIB AZI2 PLEKHA2 PAF1 APMAP HADH GID8 MYBBP1A NAP1L4 OSBPL6 APOE EEF2K ELP3 CDC42EP4 EMD YAP1 ESPN MRPS23 SLC25A22 RAB7A MRPL24 COPS8 NENF ZDHHC6 CSTB CC2D1A FETUB PCDH1 GHITM CDK18 GLYAT HRG PRMT5 CLASP1 RABEP1 TUBGCP2 ADK CLU FTHL17 SETD3 EPS15 FARSB DHX30 KIF21A SEC23A PREB DIDO1 NDUFAF7 OSTC MTR ELAVL1 PDP1 UQCC1 MAN2C1 PURB RNF123 AP1B1 THTPA SEC24D ARFIP1 EPN1 CHAMP1 MTARC2 AFDN NDST1 KYAT3 ACP6 SLC37A4 PPIH DNAJC13 BAG6 PAWR SLC25A21 TXN2 ACSM5 EIF2S1 ACTR1B HAGH RBM27 CFD GPI LGALS8 STX12 SPARCL1 LYRM7 RPRD2 FNBP1L FLNA PSME1 NUP205 MAP4 SPATA20 MPRIP H6PD CPT1A SUPT6H TPST2 POR TAGLN2 YBX1 ITGAV IFIT5 VIL1 ACOT2 ETFDH GLYR1 HEATR5B SFXN1 PEF1 DIS3 PFDN2 PABPC3 AP3B1 RBM10 NHERF1 UBE3A CLPTM1 SOWAHB C8A NCLN IRGQ ATP6V1A LTBP4 SND1 STRIP1 PPP3R1 MTUS1 CNP UBL4A RCOR1 CBR4 GNG5 AP2A2 LRPAP1 TRRAP MRPL39 APOBR MANEA RDH11 ACADM WDR44 HELZ2 SOD3 AKR1C4 NUP93 TPM4 GRSF1 PNPLA6 RANBP1 METTL3 ALDH3A2 GGA1 FKBP2 ACADVL TIMM23 PDK1 POLR2D CPT2 SLC25A20 PNPT1 COLEC11 MECP2 PITRM1 UBE2H ASAP1 MAGI3 ZC3H13 LRRFIP1 ERLIN2 CDH5 MCRIP2 PLOD1 AGK TMT1A BLMH SORBS3 PPFIBP1 PTPN12 GATAD2A CAVIN2 EXOC2 NPEPL1 PDZK1 UBQLN2 ZHX1 ABCD3 LIMS2 GART DNM2 PARP3 RAB17 CLYBL TMT1B BORCS7 MED4 MRPL13 SLC25A13 TP53BP2 SLTM CDH1 STAB2 OAS2 VPS52 MRPL47 BCAP31 SUB1 LAMC2 RNF20 AIFM2 MAN2A1 SLC33A1 UBA7 SART1 CAPRIN1 MAOA ZBTB20 YARS2 TMTC3 RPTOR TMEM33 EXOSC2 SEC61A1 STAM2 HTRA2 ACAD9 RPL27 SPTAN1 CYP4F3 PNN PUS1 RALGAPB ERAP1 RPL23 MTCH1 PTRH2 AP2A1 MRPL19 MYH9 HADHB TRAP1 EXOG ATP6V0A1 ARF6 DDX41 FBN1 TBCB CNOT12 PTPN9 DOCK1 CAV1 GATAD2B HERC4 IARS1 TTC1 KDSR PDLIM1 RACK1 NUP160 BHMT2 UBE2R2 KANK2 YWHAB PIK3C2A RPS9 SEC24B GLYATL1 SARDH GJA9 AGPAT1 CAST CLTC LRRC57 MAP3K20 GCC2 AMT MTMR14 LETM1 IL4I1 FGFR1OP2 UFSP2 PMPCB GRIPAP1 CRYZ TEP1 LDHA PRPF8 BCO2 BTF3L4 LMNA CMPK2 ACADS RPS14 TRIP4 AGO2 RHOT2 AQR SLC25A1 QTRT1 GFUS MRPL15 NUP50 RDH14 DSG2 VIRMA ANKFY1 CCDC86 PCID2 TJP2 USP7 LZIC ARPC5L LYPLA2 AATF PTK2 GOLGA2 DHX38 SNRNP200 TMPO CD2AP UGGT1 ABCB10 SF3A1 DPYSL2 EPS15L1 HMGB3 IDE BHMT ALDH4A1 KTN1 SF3A3 PCCA CTSD GOLGA5 RBM17 MACO1 MED8 DBNL SERPINA5 COL14A1 LASP1 CUTC SUCLG1 WDFY1 TSC1 ABLIM1 SF1 PRPF19 PHLDB2 LYRM1 ILF3 PLA2G4A KIF3B STXBP1 TM9SF4 SNAP23 SERPIND1 ARHGAP21 ATP5F1C UBAP2 DENND4A GFPT1 MYO1C PRKCSH AFAP1L2 CYP4A22 PTER MCCC1 LARP1 VDAC2 ECHDC1 RPRD1A UBE2L3 NDUFA11 DHX16 PCK2 SH3GL1 PABPC4 TPD52 ARFRP1 NUCB1 MAK16 PSMD4 ENTPD6 NUDC EMILIN1 IK DNAAF10 SERPINA10 ABHD16A NPEPPS UCHL3 LPGAT1 MAP1B FECH OSTM1 GNPAT VARS1 PCBP1 SLC25A18 SPECC1L G3BP1 UBR4 RPS4Y2 COQ6 OPLAH TMEM43 GOLGB1 SLCO2B1 ESS2 TRAPPC11 TERF2 MAVS PTEN TNXB LRRC59 CD40 NLRX1 SPCS2 MTCH2 VIPR1 MPHOSPH10 UQCRFS1 RNF213 UQCRB GRN PLEKHA6 CYP7B1 NUDT12 MYL12A YES1 TNS1 STAT3 SSR4 GNPDA1 EIF4ENIF1 CPNE3 SCLY HSDL2 DCAKD COL1A1 HYCC1 HMGCS2 GMPPA SFSWAP SLC27A1 PXMP2 MTFR1 CELF2 RMND1 BRD8 COL4A2 UQCRC2 WDR75 SCCPDH IFIT2 GANAB STAT2 ICAM1 PTPMT1 RNF31 MVK RAB8B FLOT2 EEA1 SYAP1 EMC3 CTTN NEIL2 PFKP GLUL MACROH2A1 RARRES2 DOCK7 IARS2 ERC1 LAP3 PSAP NUMA1 IGFBP3 PSMD14 PODXL GGT1 NDUFA7 RBM4 E2F4 MYO1D CNRIP1 HMGB1 PRRC2C PSMD12 CHMP4C CTBP1 MTX3 SEC63 CCDC102A MLYCD ARFGAP1 COPA NAA50 GOSR1 SNX2 SLC25A16 NDUFV1 CALD1 GUCY1A1 MTG1 SH3GLB2 RPL32 LRG1 MYO18A GATB EWSR1 PALM3 BABAM1 RPS6KA1 TMOD3 LARS1 PEX5 EIF2A PLIN3 TRMU DPM1 HNRNPH3 ITGA6 DARS2 SERPINB6 FBXO4 SLC25A3 CHID1 WASHC5 RBBP4 ATP6V0D1 PTGS1 SH3KBP1 RAB3GAP1 ESYT1 HSD17B11 MTMR12 GBA1 LAMTOR5 GYS2 GNA13 DAB2 EIF3E GNAI2 XPO5 GGCX TPM3 NSFL1C TCN2 ALG5 IDH3B NDUFS1 FYCO1 APOC1 CDK13 UBAC1 RHOT1 DARS1 PIGT LRRFIP2 SH3BGRL SON SURF1 ALDH5A1 SNRNP40 ARHGEF11 RNF25 MAN1A1 EPHX1 MT-CO2 NUFIP2 SIRPG TMF1 CRAT G6PD ARFGAP2 IFIT1 ADD2 MIA3 EIF4EBP1 RAB18 LYPLA1 RPA2 CLIP1 TRIM21 TTC38 POLG2 CSDE1 COL6A3 STK38 NECTIN1 NUDT9 DUSP23 MTX2 TNC TMPRSS6 MASP1 SNRPA1 QPCTL AIMP2 FARS2 MFF SLC25A6 PPFIA1 NUP214 ACY1 TOX4 ZNF830 PC DDAH1 EPN2 PDLIM2 INPPL1 SNX7 MEPCE RBM19 SDHC PROX1 TOM1L2 CYB5R3 RPUSD3 CYP2C18 DBT SLC25A11 RAI14 RETSAT PECAM1 RBBP6 BOP1 RAD21 ARPC4 SHOC2 LIMD1 AAK1 RNF126 CPQ CMBL NUMB TRMT2A CHTOP ERBB2 CNIH4 PPIL4 WASF2 DNAJA2 SAA4 AP3D1 CHMP5 SRCIN1 UQCC2 RAB2A SF3B2 STX10 CYFIP1 SURF4 MRPL21 SLC23A1 SNAPIN BGN HCLS1 MAT2A CUX1 HCFC1R1 SMARCA1 RTN4IP1 HECTD3 UBXN1 STEAP3 MAOB AP3S1 AP1M1 RTN1 CARHSP1 SORBS1 OCIAD1 OXSM URI1 GFM1 PEA15 SERPINB8 ACTR3 TUT7 FLAD1 PDCD5 AKAP13 RAB1B SFXN2 MTERF3 TUFM PYM1 NDRG2 ACSS3 LIMS1 VPS35L MSN ZNF638 ITPR2 RILPL1 COMMD4 ERGIC1 HBB CYP27A1 GLRX3 CLMN PHB2 LTBP1 LIG4 CHDH TMEM63B CYP2C8 N4BP2 NMT2 EIF3G TARS1 PIN1 SDHA NDUFAF3 ELP5 UBAP2L NADK2 ZFYVE1 DHRS7 TOM1 AKAP8L HNRNPK ATG2A AKAP8 EMILIN2 PDIA3 SFRP1 COPB1 PARP14 MTSS1 TBC1D15 TMEM135 DYNC1H1 PALMD THNSL1 RRBP1 GIPC3 SF3B1 PCBD1 CHMP4B MAPRE2 AKAP12 PTP4A2 MAP1A RUVBL2 PRMT1 VAPB CGNL1 DERA ATIC CERS2 MTDH HNRNPU CLUH ANXA9 GUSB GOT2 MRPL37 SYPL1 PPP1R9B MIA2 VPS33A CEP170 DAG1 UVRAG CDIPT NOP2 ATP6V1H EIF4B SUPV3L1 SAMM50 ALG6 NUP58 RBM12 TBL2 COL5A2 HTATIP2 DDX17 PON3 DPP4 TBL1XR1 EIF2B1 KHSRP HACL2 HOMER3 HSD17B6

Column: 41392_2022_882_MOESM25_ESM.xlsx-Table_S24_mccVShsa_liver_DES-Gene_name
Caption: Table S24
Genes (580): NUP153 NISCH PALMD TNIK MBD1 ARHGEF11 SON LMNA RPS6KA3 CCDC86 SAP130 GOLGB1 PHLDB1 SRRM1 KIAA0753 CDC42EP1 PDZK1 CLTC SQSTM1 TMEM245 BAP1 RNF11 TRA2A LMO7 VIM STRIP1 SIN3B LATS1 PTK2B NUCKS1 POM121 NECAP2 SLC39A7 KIAA0930 ABLIM3 KHSRP EIF4ENIF1 MAP1S MEN1 TOMM22 EEPD1 BHMT SUB1 HSP90AB1 USP24 SUDS3 KMT2A GSK3B PRKACA RHBDF2 VDAC2 HTATSF1 HELZ RBM39 PGM1 ARHGAP12 EIF2B5 IRF2BP2 PAPOLA CARS1 ABCG8 SRF TPPP SIPA1 GNG10 GIGYF2 ITGA4 GTF3C1 HDAC1 NOL8 HADHA RIDA MYO1C BBOX1 MYO18A ATP8A1 CRELD2 KIAA1143 TRMT1 PLCL2 NOSTRIN MAP3K5 INTS14 RBM10 NSD1 CAT CASC3 KIF12 PAK4 RAD21 STK25 HSF1 SYNPO KHK NUMBL ZDHHC5 MSH6 RBM23 YTHDC1 ABCA1 EIF2B2 CD2AP IRAG2 MAT2A CLIP1 PPFIBP2 CTNNB1 ASS1 DAPK1 FYN TRAFD1 RPS15 NDRG1 UBXN2B HP1BP3 RICTOR SORCS3 PCM1 KTN1 SLMAP ACSL1 ATG2A ADAR ATIC SRSF11 HSD17B4 CDK7 VAMP3 GPI VIPAS39 NEK1 BUD13 CCDC69 NARS1 CBR1 ARHGAP31 NFIB SEPTIN1 EXOSC9 TNRC6B DPM1 SRSF6 KRTCAP3 SIN3A SCRIB GYS2 RAB14 PCCA ERGIC3 FBXO4 PRP4K TNS3 LEO1 DYNC1LI2 CHAMP1 RSF1 ENSA TLN2 MPRIP ANAPC2 WDR44 PTPN12 BMP2K AKAP12 STARD3NL SKIC2 ZNF592 HELZ2 AAAS HAO1 DSP PALM3 ZNF638 BCLAF1 CCDC50 NUCB1 UTP18 TMBIM1 MEPCE SLC4A4 ZBTB17 ATP13A3 RHPN2 QDPR SART1 RPS6KC1 ANK1 GLUD1 VCPIP1 HUWE1 PDPK1 PRKDC YBX1 BCL2L2 PNN NOMO1 DLC1 SRGAP2 TRIM21 PALM2AKAP2 SAP30BP AAK1 VAPA NCOR2 ATN1 HCLS1 DBNL SIPA1L1 MTCH2 CCT8 CAP1 PKLR SEC62 SRSF9 PRPF3 H2BC12 CEBPZ DENND4A SNTB1 NCOA5 NUMB RBM15 CAST MAGED2 PDXDC1 AFDN BCOR CDK14 CGNL1 ZMYND8 AVPR1A ADH4 SSB TASOR2 TFEB DYNC1H1 PLEKHA6 SORD LSM7 HDGF SH3BP1 AGL COX4I1 ACADM LSR MS4A1 CDK12 SPEN ILF3 GPR34 ATRX EML3 GCK CYP2E1 TRAPPC12 MDC1 BICD2 RBM17 SRSF5 COPA POU2F3 GFPT1 ARMCX3 SYNPO2 YAP1 GAB1 ZFP91 SARDH NCKAP5 ERLIN2 GOT2 ATXN2L KMO PML ZRANB2 TJP2 MTMR10 AKT1S1 ZNF609 JCAD FOXP4 SMARCA4 HSPD1 GAPVD1 TSC2 SASH1 TOR1AIP1 UCKL1 USP10 ITPR2 TOR1AIP2 CUL9 IMMT NUCB2 SUGP2 AHCY CAVIN2 AKAP13 INPP5D IWS1 OSBPL8 SYNM ENOX2 NRBP1 ACAP2 CA2 TPMT FLOT1 KARS1 NUP88 ALDH1A1 HNRNPUL2 TRRAP USP16 RYBP CENPA UNC93B1 RBBP6 TNIP1 ADD2 RNPS1 MIA3 KIF1B PIP4P1 YWHAE NUP160 TMEM94 FERMT2 ATP10D CNOT12 PHF2 SEC22B ADH1C AMDHD1 ZC3HC1 SAMD4A SLIRP TAF9 KIAA1217 KRIT1 SAV1 CYP2C8 EPHX1 ZC3H18 RALGAPA2 NOS3 TNS1 PRKAR2A RNPC3 PROX1 TKFC ITPRID2 CCSAP N4BP1 TMF1 PDS5B RAF1 UGGT1 ABL1 SORBS2 SYNRG SEPTIN4 NQO1 GBF1 NCOR1 VPS13C MAP1B PI4KB PSME2 PPP1R11 COG5 SYN2 ATP11C HEXIM1 FKBP15 RRAS ACAD9 SLTM AIFM1 EIF4EBP1 PHIP ARHGEF2 SF3B1 WBP11 KRI1 BCKDK LIMA1 ERMP1 EPB41L1 VIRMA CDK13 TMEM201 MX2 FLNA PHGDH GAS2 PRRC2C CDS2 AKR1C1 CHDH NAF1 CEP170 USP5 PTPRA EXOSC5 RHOC PPFIA1 TJP1 ELL2 SPAG9 ITPKA USP15 F11R NBAS ADNP ACIN1 CLUH GPAM GAK UBE2M BAZ2A ZKSCAN1 JUN RPL27 MIB2 LCP1 PSIP1 HNRNPU OSBPL3 AHCYL1 ALDH4A1 PSMD1 USP47 EIF3F ZCCHC8 ATF7 CALD1 TMEM51 TGFB1I1 EIF4EBP2 CCDC18 TRA2B ZNF646 RAB11FIP5 ARG1 GYS1 IFT43 MTARC2 XPO1 EIF3G ARHGDIA LIMD1 CALU SLC25A13 FAM110A CREM ADH5 POLA1 MAOA ABLIM1 TBC1D5 MAT1A EARS2 UBA1 ARHGEF6 ALS2 GPRC5B PLEC MAPK8IP3 MARK2 PPFIBP1 LIG4 GIGYF1 PFKFB1 COBLL1 PKP2 PRPSAP1 UQCRC1 SULT1A2 RALGAPA1 EEF2 PPP1R7 DHX16 AKAP1 MORC3 ENPP1 HBZ TAF6L GNAS UGP2 ERO1A SOS1 ZNF281 SH3BP2 DIDO1 DAAM2 ZNF318 RNF20 CCAR2 PRRC2A AKAP11 NHERF1 NFIA CLMN TAPBPL CEP164 ZC3H14 USP7 ACOX1 RASAL2 GNMT EPS15 RAB17 CEBPB PRKCB CTNND1 ACADVL LRPPRC SLC35H1 NCOA2 CAMK2D LRPAP1 HNRNPA2B1 LRRFIP1 RCN1 PSMF1 FDX1 NIPSNAP1 ATP1A1 ILKAP DERL1 SCLY MYH9 TAF7 PNKP ZC3H13 SOD1 UBE2O SPTBN1 FTHL17 H1-4 SSR3 SRSF7 PHB2 SEC16A CCNY TNS2 MYOF GTF2F2 ICE1 APRT BNIP3L CYP2C18 SORBS1 RAB25 OXR1 OTUD4 SEC24B ANKRD26 U2AF2 LSP1 SPTAN1 CLTA GTF3C2 AIDA MAP4 BCR LMNB2 GLYAT NSFL1C STARD10 HACL1 LRCH1 TPM1 DMXL1 CPNE1 ATE1 TECR FBL SPECC1

Column: 41392_2022_882_MOESM22_ESM.xlsx-Table_S21_mccVShsa_lung_DEP-Gene_name_1
Caption: We also compared this research with some previous reports (Supplementary Tables **S21**)  Table S21
Genes (1601): P3H4 TOMM22 PTPRG MRPS18B SSBP4 RPL7 ZMYM3 RPL13 SPCS2 EEF1B2 IL17RA TMEM63A PDIA4 ARHGAP18 ARF4 VPS26C PPP4R2 SLC25A23 CNPY3 DDX46 UQCRC1 FNDC3B NDRG3 DAO PGM2 RPF2 ATP5PD PGRMC1 TST SCD5 FER PLRG1 GTF2F1 NPM1 CTSK PRKCH ERGIC2 PSMB2 PRPS1 TP53I3 DDX39A CNPY2 RER1 PAPPA PSAP YME1L1 ETHE1 MAPK1 BLOC1S5 HACD2 TLE3 RPL3 MCC MESD MTCH2 HBB CD63 MANF PIP NT5E CDH5 SNRPG SELENBP1 SLC7A5 UBE2O MIMS1 EEF1D NDUFAF5 CPM RPL13A SEC23A RPL5 OSTF1 WDR36 FADS3 DNAJB11 SYTL1 PSMG3 SFXN1 TRA2A C5AR1 EMC7 SRSF2 SAA1 POGK CLPX APBB1 GATB PTPRA WASHC3 NOAZFP PPP1R14A NAMPT PMM2 SERPINH1 SRPRB RACK1 ILK KRT5 UQCRB DDI2 COX7B SEPTIN2 MCM7 RMDN1 SLC12A6 SIKE1 MAP2K6 DNAJB12 ITGA1 CCDC86 OCIAD1 MFN2 NPLOC4 SF3B6 ALAD LILRB3 ZNF512 COLGALT1 SEL1L3 PAPSS1 RPL19 GALNT2 DHODH SPCS3 GIMAP7 SRRT PTPA IARS2 STAU1 TRIM5 HNRNPA2B1 PPFIBP1 RPS27 PI4K2B MLEC DTYMK COX7A2 PRPF40A MRPL17 BPNT1 ZC3H15 GOT2 SQSTM1 PLLP MICU2 PITPNM2 CYBB DNAJC7 EPPK1 PRSS1 COX4I1 MAP1A DYNLT1 MT-ATP6 JUNB HCCS PTPRM LSM12 PFKM TUFM EIF4B XTBD1 RPL37A DDX60 CHCHD3 TSN MTPAP EIF4G1 TSLIG2 EPB41L2 PUM3 ARPC1A BCL9L UBE2V1 SKIC8 GIMAP8 LPCAT3 FGG CDK14 RAB18 STOML2 RAP2C C7orf25 RPS16 APEH MCFD2 ABCA8 CAT C1GALT1 RPS18 PIGBOS1 PSPC1 NPC2 SNRPA1 ALPL CANT1 MUC1 MRTO4 PHF5A MRPL45 COX5B ATP5F1B HADHB C1QBP YBX1 FKBP3 ASRGL1 CAMKK2 HMOX2 LMAN2 POLR1E DIABLO SCD DAGLB USP6NL EIF4H ATP6V0D1 KCTD12 CEBPD ACAD9 NAXD HSPBP1 COPB2 CTTN RPS17 MRM3 ACOT13 LARS1 GORASP2 CDH11 TMEM214 TBC1D17 IMPDH1 SSH3 GALNT3 GLG1 GUCY1A1 SFT2D3 PARVA RIOK3 NAPRT TANGO2 GFUS SRP54 ZNF281 MRPL28 STAT5B TBL2 SNU13 ABHD10 YTHDC1 DDAH2 HABP4 HINT2 CEBPB KANK4 LILRB4 IMPDH2 ACADVL KRT2 HSD11B1 PSMD4 RETREG2 SPRED1 INPP5A NRDE2 TRMT2A ATP6V1E1 NCALD CPSF6 TNPO2 GOLGA2 TSNAX MXRA5 CRYAA MRPS31 RXRB PREB AP4B1 TGFBR2 ASPH CAPRIN1 HDLBP TOMM6 HNRNPL PSME3 NOL10 CBR1 GFPT2 ATP5PO XRCC4 PPA2 TBC1D10A PIP4P2 PRDX2 SLC35A2 ZNF516 HMGN4 TMC4 GMPR2 RCL1 FAM20A AK3 TMCO1 LYRM9 TRAP1 SESN1 LRPPRC RPS28 RBMS2 GON7 C19orf25 COPA POFUT1 HNRNPDL EIF2S2 PAF1 MRPL39 PCDH18 SERPINE2 IARS1 SLC16A3 WWOX CLCN7 DNAJC3 BCAS2 MRC1 THRAP3 LAMTOR2 RPS8 PPP3CB ATP2A2 EMC10 ACADL GALNS TGOLN2 TMT1B CRTAP VDAC3 NDRG2 CHP1 DHRS7 CCDC124 RPL36A RPL26 TMED7 RPL28 FPGS SRP68 PARL APOBEC3B DPP4 GRAP AIMP2 CYTH3 FCSK KRT9 SRSF5 RPS7 RNF13 RAB27A NFU1 NCLN UBE2G2 THBS2 SLC34A2 RBPMS MINDY2 SPTLC1 USP14 TM9SF3 ITGB4 CLUH KIDINS220 TOMM40 CRP SCAI SDF4 RPN1 ACVRL1 CD2BP2 MMUT MVP TMEM208 ATP5F1E ITGB1 NSMCE2 PIGA TBC1D4 TRIM27 ALDH1L2 POGLUT1 SGCG TIMM44 NSUN2 ERLEC1 CAVIN1 MCMBP RPL12 PLXDC2 BAZ1A PPIL1 WDR45B DNAJC10 FDX1 RCN3 MANEA MON1B TGM3 STEAP4 ACAA2 NSUN4 PLGRKT CYP27A1 PDCD4 ECH1 MRPS23 RABAC1 RPL15 SHMT2 ATRN SH3GLB2 RAB2B ARHGAP42 NARS2 EMILIN2 OMA1 AP1S1 ZYG11B SPRYD7 ALDH1A1 CARS2 NECAB1 CHI3L1 FPGT PUS3 HTATIP2 IDH2 SRSF4 STAT6 TMEM33 ANP32E LHPP WDR43 PDIA6 ZNF207 WWC1 SAP30BP MGMT COX6B1 RBM3 PCCB RDH11 HNRNPH1 PHB2 LOXL1 PRDX4 VDR TMF1 HSPE1 ATP5F1D SIAE METAP2 CLINT1 GC COXFA4 EPDR1 LLGL1 PNP ETFB TREM1 CLK1 TOP1 SP100 SEC61A1 MIB1 MTMR1 PDHA1 TMEM11 RPL22 HKDC1 CALU MRPL19 TIMM9 KRT18 MYDGF SFN CMTR2 ERH UBAP2L NCBP2 RPL29 GDI1 BSG SGCE HSPA5 ASCC3 NPEPPS SMIM12 MARS1 DAP3 CAND1 TLR2 SURF1 SRSF11 IBTK LYRM4 STT3A RARS1 PRORP MRPL58 RETSAT FKBP5 FAP ADD1 ZNF93 STX16 EPS8 OARD1 TMEM126A DUOX1 ACBD5 POP7 PDIA3 GFPT1 PDHB MTHFD1L ECHDC3 LGALS3 RPS10 NOLC1 FAU RHOF MRPL48 PABPN1 GNG7 PGRMC2 RASA1 RCC1 NUB1 SERPINE1 MAD2L1 CCDC47 ABHD12 ABCA6 PAFAH1B2 SOX11 EIF2S3 GLUD1 CHD1 PHACTR2 TIMP2 HM13 AKAP1 RPS15 RPS21 DLST RAPH1 PDK2 AFG3L2 BCCIP DHCR24 NDUFB10 MRPS17 NDUFA5 RRAD POLDIP2 TMEM209 LAD1 PHYH DMRT1 ISCU SLIRP AK1 CCDC50 SOAT1 SEC13 TSFM SAFB2 IFT20 TYROBP TACC2 LEMD3 MRPL24 FASN G3BP1 SEPTIN4 GPX7 AGR2 LACTB RPS25 RAP2B BDH1 PGK1 GOLGB1 CHSY3 GOLM1 MRPL57 MTFR1L ATP5IF1 CUL3 NELFA NUCLEOLIN TRMT6 SCCPDH GNPTG RPS14 STXBP4 MRPL1 CNRIP1 B3GAT3 CRISPLD2 G3BP2 PTRH2 ACADM ETF1 TMED2 NAXE CUL5 B4GALT1 CDC42BPA ATR PISD PNPT1 PARP4 SEC16A NME2 BTF3 MAPK9 MGAT2 FAM20C SPON2 HEATR1 SERINC1 CD276 SDF2 NDUFAF1 CMTR1 NUCB2 FLNC FAM120A USP34 VILL FCGR1A CD44 MRPS33 BAK1 DIS3 PRMT3 INPP1 CHMP2B MRPS14 NR3C1 NACA HSD17B7 CLPP ABCB4 BCL10 MRPL53 C1GALT1C1 DUS2 GOSR1 RPL18A PSMD6 TIMM50 CRYL1 OXA1L FGD5 BMPER FUBP1 CTPS2 ARCN1 ALG2 TPBG POLR1B NAA50 MRPL22 TMEM167B TPPP CFB TXNDC11 GARS1 KIF3A P4HA1 NUFIP2 MRPL52 ERP44 FIP1L1 ABHD11 MAN1B1 FEN1 NMNAT3 AKAP12 SAFB SHE STRN3 GUCY1B1 WDR12 CCPG1 ERP29 ALKBH3 ZMYND11 PRRC1 AK2 SLC39A10 PHGDH ADH1B RAB5IF SFTPB MPO ACBD6 GBP4 EIF4A2 DHX30 DHX33 MTIF2 SUCLG2 MSMO1 SERPINB9 DMTN NAPG SEC23IP GDAP1 MAN2C1 DOCK1 TIMM8A PALM2AKAP2 STT3B MAZ RPL11 WDR48 MEMO1 CBX7 SUCLG1 PLCB1 MGST3 ZNF593 VMA22 CIB1 DTNB MIX23 GSS EIF5A DNAJA1 ITPKC SULT1A1 CGAS STRAP TPD52L2 GSTT1 EIF5A2 DAB2 NEK7 ARID5B KRT8 GMEB1 CTSL HSPA9 DSG2 MRRF CTSD TMEM87A NFKB2 GABARAP CASC3 EMC2 LDLR TMED1 SPEN HSP90B1 COX5A AIMP1 GOLIM4 EPRS1 BCKDHA CHEK2 COA4 POLR2J TNXB RPL30 NANS AASS CALR BAG3 RCN2 HGF P4HB DERL2 LTAP1 SIGLEC1 CRELD2 SLC6A14 USP13 EVI5 RPL35A RPS19 TMCC1 PPP2R5A UCHL1 SERPINB8 MRPL38 SLC2A1 OS9 PSMF1 PFN2 PRRX1 SNAPIN GNB4 MCM6 RPS15A HDHD2 SRFBP1 TUBB3 DOCK7 FKBP10 LMAN1 GPLD1 CNIH4 DNAJA3 PABPC1 SLC25A46 EIF3J BZW2 TAGLN NISCH ATP1B3 UQCC2 HPRT1 MAPKAPK3 MISP SLC39A14 RPSA PLEKHF2 MALSU1 SRPRA MYL3 MRPS34 NFATC2 HEATR5B GNL3 ARID4A MMP14 PPP2R5D ANAPC1 NDUFAB1 EIF4E C18orf32 RNASE6 RGL2 RPS2 LBP RPL6 RPS6 UGDH FN3K SERBP1 NPC1 DBR1 HGFAC CLTB SLC25A10 NFAT5 ATAD3A SND1 MIA3 RPL7A HNRNPK CAB39L HSD17B10 CS TAF9B LACRT NUDT9 MRPS15 IRAK2 RPL23A FCHO2 TFB1M BOLA3 COMP RPL10A SCARB2 ACAT1 GRSF1 RPS23 TXNRD2 PPM1F DAPK2 YBX3 GABARAPL1 CLTA SMARCAL1 EFNB1 ATP5PB SMPDL3B YIF1A OSTM1 DNASE2 FARSA ADD2 EIF3D BORCS8 ATAD2 SEC61B VAPA TNC SEC22A HNRNPA1 TAF7 CYB5A HADH DDOST ITGB1BP1 HMGN2 ALDH18A1 CGGBP1 ASPA RPS5 LSM5 IFNGR1 FGB SDR16C5 FOSL2 ATP6AP2 PDLIM2 MCU PTCD3 TIMP1 RPL27A ATP6V1B2 TSPO ABCC10 TF SDS EPB41 KRT14 NT5C2 PRKCSH TTC28 TIMCC SOD2 MSRB3 SAP18 RTN3 SELENOF SYAP1 KRT75 RPL8 HPS3 CTSS ITIH1 CDK6 DKC1 SCIN CPNE8 MT-ATP8 ELP6 FN3KRP HSPD1 SCAMP4 FH EEF1G PLOD3 KRT19 SCO2 SMC2 DHRS9 PABPC4 COA6 CHD3 GRPEL1 PLIN2 MRPL35 HBG1 EIF3M PPP2R1A GOPC MCAT MRPL47 CTSE VDAC2 DNAJC1 PDP1 BLOC1S1 WIPI1 CD163 BTF3L4 HS2ST1 HSD17B8 RPS3A SYNE2 SYNCRIP MAIP1 CLPB RALGAPA2 GLS USP16 RNMT RXRA GANAB BLTP3B ROR1 ARFGAP3 SUMF2 COX7C RSL1D1 AFDN PFKFB2 TIMM13 MRPL21 MICAL2 ITGAV NSDHL IGF2BP2 FNTB PPIB MMP2 ORMDL3 TOMM70 HSDL1 SRRM2 LARP1 DSG1 LAMTOR4 EEF1A1 SLC25A24 RPL38 NHP2 SCO1 TMEM115 SPRYD4 CAMK2D BAG4 CLPTM1 KLKB1 POR ITGA6 RPS13 KRT6A PEX11B ATP5F1C RPS9 SNRNP70 FCGR2A LARP4 ACSL4 NOMO2 NCAPG MCM2 ACP2 DNAJB14 ACBD3 SDF2L1 NOC3L HNRNPAB PCNA RBM47 SEC24D RHBDF2 TMEM165 SPATS2 IQCJ-SCHIP1 BLOC1S2 MRPS5 FKBPL ENPEP SET MAP1B ANPEP CEACAM1 TCEA1 GRHPR LETM1 SLC27A3 VDAC1 MED12 ISYNA1 GTF2E1 CPT2 HYOU1 PRDX3 UGGT1 DHCR7 NNT MSR1 SQOR ETFA PTPN1 DDX21 HEXB C5orf15 RNASEH1 PGD TRIOBP DBT ACSL3 SF3B5 PM20D2 IFI30 RBFOX2 SRSF7 PMPCB HK1 PYM1 IKBIP TMED5 DNAJC25 RARRES2 CXCL16 MYCT1 MRPS22 ARFGAP1 CSDE1 SEC63 YARS1 ZFP36L1 AKAP8L RPL14 FAS PYCR3 PGK2 EIF3G SH3PXD2B FAF2 MIPEP CNNM3 GCDH IDH3B PNKD ZMPSTE24 PES1 LDLRAP1 USO1 ATP6V1D PFAS DDX31 CAVIN2 MTX3 GLDN SLC39A7 ANO10 P4HA2 GSDME SRSF6 ESS2 MUC21 GBA1 CERT1 ZNF148 FKBP9 COPS5 PSMB7 ITGAM KRT10 COX19 OAT SIRPA F11 MTX1 VWA8 SAR1B MDH2 AGR3 TXNDC12 NIPSNAP1 SSBP1 NINJ1 PON2 FKBP14 SELENON TIMM8B FAM3C MED27 PITRM1 SLC27A1 BAG5 MRPL49 CKS2 HMGB3 ZFAND6 PSMD5 FRYL CKMT1A PCDH12 BMP5 SCFD2 HPGDS RNPS1 CYCS A2M RPL34 SLC15A4 CKAP4 PLBD2 MTG1 CTSB TEX2 SNRPB2 DUSP23 RNF123 NAGLU APOOL HNRNPH2 TSPYL2 GALNT7 MECP2 LGALSL LCK AGPS AKAP8 KRT1 SAA2 SLC4A7 MRPL42 PAM16 DSP ALDH1B1 SPCS1 PUS10 NUCB1 RPL10 RPL27 G6PD RPL31 FHL2 ABCD3 TNFAIP3 FLG IRS2 AHNAK2 BCL2L1 DDA1 PCM1 COL15A1 CAMSAP1 HSPB8 TOMM34 MRPS26 MRPL40 DAB2IP ZFYVE21 NOP2 ISOC1 COMMD3 DSE FBL OGFOD1 OCIAD2 AKR7A2 MAPK3 EEF2 SRP72 TMEM100 SNRPD3 TM9SF4 CTSH ALKBH7 RBMX EIF5 IDI1 DDX47 MTRES1 KIAA0930 PDXP SNRPC WDSUB1 MNAT1 SLC25A5 BZW1 SLC27A4 MOB3C RPS24 NCF2 ACADSB ACAD8 PGAM5 TXNDC5 PLOD2 FASTKD4 RPS12 UTP25 RRBP1 ERGIC3 BLVRB TOR1AIP2 U2AF1 KRT80 PDE5A MRPL3 LYRM1 MORC2 MAP1LC3B GNAI1 RPL4 SSR4 MYBBP1A RPL21 MINDY3 DPYSL4 GALNT12 CTSA LIPG RAB42 SEC31A KBTBD11 RBM4 LIMCH1 SH3GL1 FHL3 MRPS10 ASCC2 ATP6V1C1 KANK3 DLC1 ERO1A PDLIM4 FYN PLBD1 SRSF10 TOM1 TRMT61B PRKG1 CEP131 DDX5 RPL23 FUBP3 ATP6V0A1 ABCC12 ALOX15B REG1A HSPH1 GEMIN2 COX6A1 RPS4X RPL17 RPL9 LRPAP1 HERC2 STARD13 DPM1 NKRF TXLNA APOBEC3C ATXN2L SLC30A5 TRMT11 BTN3A1 PLOD1 GDF15 NAA10 TMED3 MTAP MAP3K4 PTER PTX3 ZNF732 MRPL15 SEL1L MRPL30 PSIP1 FNTA MAGT1 LONP1 GDE1 PHB1 LRRC59 ENO1 UGGT2 EIF2S1 DNAJB1 SMYD2 RPS6KA3 GLUL WDHD1 NME1 GLB1 CA2 IMP4 UQCRH STEAP1 DIP2B S100A16 MRPS6 EIF3I RAB1A BCL3 UHRF2 TCIRG1 GPATCH11 GCLC PYCR1 LANCL1 SMPDL3A MITF OXSR1 DPYSL3 LDHA TM9SF1 DLD USP5 CCDC141 DTX3L RBBP7 CCDC6 FXN SNRPA RBMS1 OSBPL8 CA1 MATN2 SF3B4 PRDX6 MAP4K2 TFRC C4A RSU1 ATP5F1A PLCB4 GRAP2 GALNT5 SBSN PMPCA TARDBP SRSF9 ECHS1 ATP5PF SAP30 BCL2L13 ESD AP5B1 GTPBP4 RPLP0 MORC3 CWC15 PTRH1 NOL11 THOC3 PDLIM3 ATP6V1F S100P PFDN2 RPL26L1 PITHD1 IVD PIK3R2 MRPS16 CLPTM1L TMED9 RBCK1 SCPEP1 PEX14 MRPS9 TBCEL TANK SMTN ADGRG3 MIDEAS SLC25A3 ALCAM LOC102724023 RPL37 CFHR3 CTDSP1 FSCN1 DAZAP1 KRT17 FMC1 SNRPD2 CYP1B1 MRPL37 PQBP1 DUOXA1 TNIP3 LIG4 EEF2K IDH1 SLC25A6 CCN1 RETN SULT1A2 H2AJ GSTCD ALG5 GOLM2 CD177 PPFIBP2 NFS1 LAMP1 KRI1 HNRNPF ACSF2 EPHB4 SH3TC1 PCYT1A NOP14 CANX CPXM2 BET1L S100A11 RPL24 SLC66A2 LMCD1 MECR NNMT SUMO1 CD99 XPO7 ANLN GNS C3 MBNL1 LGMN ABHD14B PDAP1 SCP2 TXNL4A NT5DC3 STX5 RPS11 ALDH4A1 GALT CFH MRPL2 VTI1A GFM1 MRPL51 LLGL2 CCDC51 PLCB3 RPL32 PPM1G RBM8A SERPINB6 MPZL2 AGPAT2 KHSRP IGFBP3 ACSL1 MELTF EIF4A1 ATAD3B PCCA OXCT1 TRA2B FGA GALC MRPL55 TIMM10 SSR1 CPD TRNAU1AP MTHFD2 YTHDF3 SSR3 COX15 TSPAN15 CEMIP CHMP2A EARS2 IGFALS NCEH1 EHD1 SLC43A2 NDUFAF2 NPM3 TXN2 DNAJC19 DPP3 ERI1 PNISR PIP4K2C SRSF1 RCN1 ARRB1 RBP1 NOC2L KRT79 RANBP9 RPLP1 RMND5A SLC3A2 IFIT2 GOLPH3 NEMP1 MRPL18 IDH3A AIDA ZNF616 BUB3 PHYKPL ADAMTS4 RAMAC RRP1B RPL35 COA3 DDX3X MRPL12 MRPL54 MRPS11 RPL36
